Paper: PMC11070582
Source: Rummagene, which extracts columns of genes from supplementary tables. Genes are given as human symbols even where the study used another organism, and not in the table's order.

Column: fimmu-15-1325191.nxml-Table_1-Target
Genes (8): CD24 YAP1 CTLA4 CD34 FAP ERBB2 ALDH1A1 GATA3
